Paper: PMC12325948
Source: Rummagene, which extracts columns of genes from supplementary tables. Genes are given as human symbols even where the study used another organism, and not in the table's order.

Column: 41467_2025_62337_MOESM6_ESM.xlsx-Suppl_Fig_2-Unnamed_3
Genes (14): HSPA8, YWHAZ, YWHAE, TUBB2A, HSP90AA1, YWHAQ, KIF11, YWHAH, YWHAG, LRRK2, HSPA5, HSP90AB1, HSPA1B, HSPA2
